Paper: PMC13744929
Gene lists read by software from the paper's tables and supplementary files (Rummagene). Names were converted to human gene symbols, whatever the organism studied; row order is not kept.

Column: mmc3.docx-2-Gene
Genes (8): ALK, BAP1, EGFR, KRAS, MET, MSH6, STK11, TP53

Column: mmc3.docx-5-Gene
Genes (7): CCND1, CDK4, ERBB2, FGFR1, MET, MYC, MYCN

Column: mmc3.docx-7-Gene
Genes (14): AR, ATM, CHEK1, FGFR3, MET, MLH1, MSH2, MSH6, NRAS, RAD51C, STK11, TERT, TSC1, VHL
